Paper: PMC10512556
Source: Rummagene, which extracts columns of genes from supplementary tables. Genes are given as human symbols even where the study used another organism, and not in the table's order.

Column: 12964_2023_Article_1270.nxml--Target_gene
Genes (8): MAP1LC3A, ATG16L1, BECN2, ULK1, ATG5, BECN1, ATG13, ACTB
